Paper: PMC5354266
Source: Rummagene, which extracts columns of genes from supplementary tables. Genes are given as human symbols even where the study used another organism, and not in the table's order.

Column: onc2016454x2.docx-1-Gene_human
Caption: Click here for additional data file
Genes (6): CDC42, CDH1, RHOA, RHOC, RPL32, NOX4
